Gene lists read by software from the paper's tables and supplementary files (Rummagene). Names were converted to human gene symbols, whatever the organism studied; row order is not kept.

Genes (8): RBM20 TTN FLNC MYH7 SCN5A DES LMNA DSP
Column: EMS206334.nxml-Table_1-i_Burden_analysis_in_DCM_cohort

Paper: PMC7618000
